Source: Rummagene, which extracts columns of genes from supplementary tables. Genes are given as human symbols even where the study used another organism, and not in the table's order.

Genes (5): CD200 CD40 CD80 CD86 PDCD1LG2
Column: microorganisms-10-01271.nxml--Antibody
Caption: cells were harvested and phenotypically assayed by staining with PE-conjugated anti-mouse CD11c monoclonal antibody (**Table 1**)  Antibodies used for phenotypic analysis by flow cytometryCD11cCD40CD80CD86CD200CD273

Paper: PMC9322131
